Paper: PMC13614450
Source: Rummagene, which extracts columns of genes from supplementary tables. Genes are given as human symbols even where the study used another organism, and not in the table's order.

Column: EPI4-9999-0-s001.docx-7-DEE
Genes (31): ALG13, CACNA1A, CDKL5, CHD2, CNKSR2, CSNK2A1, DNM1, EED, GABRA1, GRIN2B, KCNQ2, KCNT1, NUS1, PCDH19, PIGH, PRRT2, PURA, RHOBTB2, SCN1A, SCN1B, SCN2A, SCN3A, SCN7A, SCN8A, SCN9A, SIK1, SLC2A1, SLC6A1, STXBP1, SYNGAP1, TBC1D24
